Paper: PMC10355003 (part 1 of 2)
Source: Rummagene, which extracts columns of genes from supplementary tables. Genes are given as human symbols even where the study used another organism, and not in the table's order.

Column: 12885_2023_11165_MOESM3_ESM.xlsx-Supplementary_table_2_ANXA_8_sh-Supplementary_table_2_Downregulated_genes_in_shANXA8_compared_with_shCtrl_in_769-P_cell_
Caption: 769-P transfected with shANXA8 compared with shCtrl. Among them, 1955 genes were downregulated and 16**2**  Supplementary Material 3
Genes (1852): HBEGF UTP6 ACTR3 NUDCD1 PRXL2C NIT2 CCDC117 CENPI TRIM6 EML2 SYNJ2 CISD3 RASSF3 IGFL1 MALSU1 ACTG1 DCLK1 ACTBL2 UAP1 STX11 WSCD1 H2AZ1 CENPK AZIN1 RGS5 NFKB2 GOLM1 B4GALT1 FHL3 SEPTIN7 ELF2 DBR1 PADI1 DCBLD1 USP31 ABHD5 LTBR CLTA ETV6 HSPA1B PLGRKT GPX8 IL6ST SEC13 TROAP MRPL18 HK2 ARMC10 ZNF121 SKA3 RPS6KA1 USP38 NBPF10 GCAT ORC3 BICDL1 CDCA3 SGMS2 FARSA TRAPPC10 NDC1 PSMD8 TOE1 DNAJC9 COPG1 OTULIN AGTPBP1 L1CAM DUSP1 PTRH2 CPNE2 SAE1 ANO9 SRPX SPC25 UBE2C EDIL3 ABTB3 XRCC6 TMPO MEIS3 PHF19 CADPS2 DUSP7 HGS SPOCK1 CALD1 KATNBL1 DSCC1 KIF18B PLCXD1 RIPK4 MTFR2 GNL3 POLR1E UCN2 REXO5 BTBD6 C2CD4A CDC7 SLCO2A1 MPDU1 ICAM1 IFIT3 MCM3 NAV3 SQOR SEH1L CHAF1B RAB8B CTBP2 CAVIN2 DNAJB2 TFIP11 ARHGAP11A CENPN BCL2L13 DOP1B STARD8 TRAF2 LPAR1 SEMA3F VAMP3 CTNNBIP1 FUOM AMIGO2 NRP2 RANBP1 TOMM22 CPOX WBP11 HPGD SH3GL1 CEP72 CUL1 MOCOS STYXL1 AP1B1 BUB1B DEDD2 SNRPG SNAP29 JUP ANXA7 SEL1L3 CXCL1 RAD18 FMNL3 PLK4 NTNG1 GSTO1 WNT5B TNFAIP3 MYADM COL5A1 EZH2 PPP2R1B ARMC1 PA2G4 WDHD1 FADS3 MSANTD3 SMTN GJC1 MLH1 FBXO45 NTAQ1 UBASH3B BRCA2 CCT6A PITRM1 RAD51C GTF3C6 CXCL2 SERPINB8 MRPL40 GTPBP4 PPRC1 BRCA1 PSMG2 NUF2 MBD2 EIF4A2 CNN2 PRPS1 FKBP4 FN1 CDCA8 TNS2 NAB2 RELT HHIP SERTAD4 TGOLN2 LRP8 CAPG MAGOHB SRSF7 LHFPL2 PSMC5 PAK1IP1 CDCA5 LRRN4 GNPDA2 PPAT MBOAT2 MRPL15 MPST E2F1 AURKB NUP58 SPAG16 ANKRD27 MND1 MET TLE4 KIF2C CSTF2 SPAG5 FBXL14 GLI3 CTSS STIL SERPINA1 RAB3B EWSR1 ZMIZ2 HSPB8 SNRPD1 DNAJB1 ARHGDIB BMF FHOD1 SND1 PFDN2 TGFBI EFNA5 NDUFAB1 GINS3 XDH POLQ ELP5 PAK3 JCAD MAP7D1 DTL NDUFAF3 BLOC1S2 VGF RPA1 RBM14 RBX1 GMNN PANX2 NALF1 CHEK1 RHNO1 TMEM248 NUCLEOLIN MSL2 KCNQ4 EFHD2 FAM110A MARS1 CPEB1 E2F4 RAD54L POLDIP3 ZBED4 APBB2 RRP36 UGDH MSRB3 GINS4 PSMC3 CTDSPL RTL6 RANBP6 DSTN ARHGAP31 GALNT14 SLC6A17 TPX2 GNG12 COL17A1 TIMCC TRABD ZNF675 HIKESHI TIMELESS FOXC2 GLI2 SLCO4A1 ANPEP SHCBP1 ITGA5 MARCHF4 ISM1 NFKBIA PIAS3 FTSJ1 MCM2 S1PR3 G3BP1 SPHK1 SRM NEU3 PBDC1 NOSTRIN MEGF9 NTMT1 CBFB RRM2 APOL3 ERH PLEKHN1 IARS1 CLDN1 TONSL KDELR3 C2CD2 LAS1L TCF4 TTC29 LHFPL6 PPP4R1 DCLRE1A ADD2 CHCHD7 WLS DLGAP5 PSMC2 KPNB1 ANAPC5 GOLGA8F COL6A2 UTP18 CGB8 RIN1 ACO1 CTNNB1 DSP ASB2 ECE1 KIAA0040 WARS1 L3MBTL2 ARHGEF37 LSM3 GARS1 RALA UBB TXN2 TXNDC9 DYNLT3 DDX6 EIF4A3 PLEKHG4B MRTO4 MAFG MYBL2 CMTM7 EXOSC3 SPINDOC CENPM GABPB1 TMEM123 CDC6 FBLN1 CGB7 PRR13 NOL10 BCAT1 SFN HSPA6 ORC6 SVIL BAIAP2L1 RHOBTB3 RANGAP1 SMIM14 SIGLEC15 NXT1 TUBB2A CPAP FUT8 NASP RHOU ADO POLE3 FGGY SH3RF2 SEC22C CENPB DHRS9 AVEN BTN2A2 RSU1 TRPC4 PNMA2 FBXO5 MAT2B COL16A1 KNSTRN BAMBI DAXX ARL4C JMJD6 MB21D2 RFC4 THAP7 SLC50A1 POC1A ANLN PSMD2 SCN9A ATF4 AIRIM HLA-B CHRAC1 TOP2A CHAC1 TNPO3 WDR53 SULT1B1 EREG TSPAN13 CHORDC1 ELK3 AFF3 CWC25 BID DAW1 SCML1 CDV3 ITPRIP RASA1 NBPF14 THRB DDX24 TTC27 SPC24 AHSA1 KXD1 PARVA RTCA ARPC5L MPHOSPH6 BUB3 IFI27 KRT7 HSPG2 UBC ADRM1 ILKAP BCL10 TIMM8B PHOSPHO1 PCMT1 SERPINI1 NPM3 EGR1 MSH6 CHAC2 PSAT1 SLC35G2 TRAM2 BAG2 EIF3D SH3KBP1 SERPINE1 RPRD1B MAP3K8 NIF3L1 CDK1 CELF2 HS3ST3A1 UBTF PPP2R2C YWHAH ORC1 SEC23A METTL16 ATAD3A CALR SPARC NEK7 MAP3K3 PTTG1IP RMI2 EIF4EBP1 NAA50 GPATCH4 PIGW TUBA1B UNC13C PYCR1 ATP10A JARID2 SMAGP PSME3 IKBKE TPM3 OSBPL10 RAD1 VEGFC POMP SACS YWHAG CDCP1 HLA-A NCAPH CCNA2 ANGPT1 ZNF703 GEN1 HOMER2 SSR3 PEDS1 MFSD12 DPYD BRMS1 SH3BP2 WDR43 MMP16 EOGT HJURP EVI5 WDR62 SYK HAUS5 TLE3 PLAT FBN2 ANXA3 CAP1 OASL PGM3 GBF1 IL32 MOB3C SF3A3 TAPBP PSMD13 ME2 UBL4A PPID IRAK2 PROSER2 CORO1B SLC35C1 IL15RA CRTAC1 BRK1 ITPR2 ACP5 MTMR12 NAA15 REEP3 ITGA1 VSIR USPL1 MAPK11 MED1 CCNJL CSNK1A1 FN3KRP TRPA1 PELO ZC3H15 ZNF367 ZDHHC12 MICAL2 SIRT7 FAM110B DCLK2 AKR1B1 TARS1 C3orf52 STIP1 NDEL1 TXLNA ATP2C1 LIPG ELL2 PRDX1 DUSP10 ABCF2 GALNT18 SAP130 POP4 PISD MYDGF SASS6 FXYD5 TBC1D2 METTL21A SNRNP40 TICRR TP53I3 MAD2L1 MRC2 PSMB1 SLC29A1 LOXL2 IRF2BPL YKT6 MMS22L FANCA PPARD NEMP1 FOXO1 GPR87 AFAP1L1 RFLNB MCM8 FANCE ITGB1 SSBP3 BTAF1 COL4A1 HOMER1 OPTN ZYX IFRD1 PRMT6 ABCE1 STMN3 VMP1 ZNF347 SSBP1 ID3 CLIC4 SF3B4 ANP32B SDC2 WTAP STAC MFSD2A AK4 PEAR1 LAMC2 MSX1 LRRC59 IER2 HIC1 COL1A1 RACGAP1 EXO1 PTGES3 GLIPR1 ZNF469 MIS18A NIPA2 CDK4 TRMT2A AAGAB AP1S3 UBE2D3 POLR3A CSE1L HERC2 PSMD11 GOLGA7B CCT4 IGFBP3 TXNRD1 CSRP1 H2AX POLA2 AUNIP ARPC2 ARHGAP1 LSM8 GTF2E1 DCAF13 TES PSMC3IP CGAS NAV1 ATRNL1 QNG1 SDC1 ZNF420 RBFOX2 SIX4 SRRM1 XRCC2 CCL11 JPT1 NCALD PLPP4 YWHAQ PLK1 UBE2L3 TPM4 FKBP5 DIO3 CAPRIN2 PSMG3 PIGK P2RY6 HMOX1 TRAPPC3 FGF1 PIK3R1 JPT2 TCTA AFAP1L2 STAT6 IPO5 C11orf24 RELB NR2C2AP TNFRSF11A JUNB DNMBP ATP6V1B2 CRKL TIFA SOX9 RFC5 INPP5B MRPL33 JHY MRPL20 CACYBP YWHAZ PIP4K2B RAN IL4I1 ARL8B LIMA1 NFE2L3 DTYMK C6orf62 CCL2 GNAI2 SMURF2 RASSF5 RBPMS2 KCMF1 SMARCA5 PALLD TADA3 KRT15 CZIB CSF1 GINS1 TNS1 ESCO2 TSEN15 ABRACL RPL26L1 RFWD3 RHOA KIF4A AKR1B10 FAF1 XBP1 HAT1 RASSF8 KIF24 TMEM214 SNRPB2 CHPF2 RAD23B CCT2 DCUN1D5 PXDN SEMA7A ASIC2 PYCARD S100A10 HES4 LAMC1 RRAS2 POLDIP2 NOM1 PPP1R14C AURKA TCF20 HPRT1 PIK3CD UQCC1 ALYREF CHAF1A TCF7 VPS25 RNF138 DNAJC10 ADAMTSL3 CLEC4E MMP2 KCTD10 IRS1 MED4 CBLB ATP8A2 ACOT7 TACC1 NMI GRPEL2 TACC3 SF3A1 PRIMPOL TRIM22 STRA6 ZMYND19 NCEH1 GNL2 RPF2 NUSAP1 G6PD HSPA1A HSPB1 EIF4ENIF1 KLF6 CENPW KRT18 EPHB1 MYO19 HASPIN RUNX1 PTP4A2 RGS3 HMGN2 CMSS1 UBE2E3 ST3GAL1 CSMD3 SHMT2 NOC4L LIMD2 TAGLN2 VRK1 UFD1 CDC42EP3 BIRC3 ZC3H12C RNF25 CD82 UBE2S RFTN1 NCAPG2 SEPTIN10 GOLT1B RPS6KA4 DCAF15 GMPS ATXN10 PHF23 ISY1 NFU1 TRAF3 ASCC2 KNTC1 RASSF4 DR1 ARFGAP3 CAMK1D PPM1G CWF19L1 FAM114A1 ACOT9 TGM2 MGME1 NUP50 YAP1 DOCK9 ANXA2 GPC6 PSMB2 MCTP2 EDN1 CABLES1 PSMD12 DCBLD2 BCR TAGLN HECTD2 DYSF ST3GAL2 ARF4 SAR1A BLM TFRC PLOD3 ESYT2 P3H2 PLAUR MYL9 ANKRD28 KATNAL1 HAUS1 WDR76 PPT1 USP14 COL6A3 TCOF1 PAG1 IRF7 USP1 SBDS ASAP2 NTM SOCS5 PRICKLE3 MCM10 UBE2J1 C22orf39 TRIP13 CCNF SEMA6B KIF15 STAT1 ERCC6L EBNA1BP2 RRM1 EIF3I CSF2 CCT7 THBS1 GSDME EPHB2 DNAJA1 MYO10 BCL7B SERPINB7 MASTL PAXX TGM5 PMAIP1 H3-3B COL6A1 LRRC8C MORF4L2 WDR1 BIRC5 INAFM2 ARPC1B LYAR TRIM55 FTSJ3 EIF2S2 TMEM14C SRP68 FIGNL1 TRIM8 CCNE2 GYG1 SMPD4 FANCD2 ULK4 BUB1 FAM177A1 NOTCH2 SLC39A13 SNRPD3 SLC25A37 LSM2 SHANK3 LAMTOR3 CC2D1B DDX60L GALNT7 NAPG DESI1 PPP6R2 FEN1 CDC25B NRG1 EME1 CAV1 TIMM10 IL6 POLR3F UBE3C BCAP29 CCT5 ADCY7 PAICS UBE2Z TRIOBP TRUB1 SMU1 MYEOV RP1 PARG POLR1F CARNMT1 SPRYD7 ZBED2 TMEM164 TST TUBGCP3 MAT2A NAE1 DHFR CENPO NUDT4 C4orf46 TMCC3 EFNA1 NFKBIE CASP3 SNX3 ERRFI1 FAM167B BZW2 PPP3CA SEPTIN8 LSG1 EHD4 ZC3H12A LYPD1 PNP SACK1D SCLT1 CDT1 KCNMA1 ZNF598 CCNB1 ALKBH3 MCM6 MLPH DSE RFC3 MYORG RTL1 CAV2 SLC71A2 NCBP1 GTF2H1 P4HA2 RFK TALDO1 TNFRSF9 ME3 MREG MAPKAPK3 PDCD5 CCDC88A SLFN5 TRIM65 NHSL2 UFM1 SNRPC UBP1 XKR5 LTBP4 TUBB4B ATXN1 ABTB2 VAPB TCP1 KDELR2 B3GNT2 GLG1 COBLL1 PLEC SUV39H1 SRPRA SLC4A7 GNPNAT1 TPD52L2 LTB DEPP1 SRGAP1 SH2D3A PRKAR1B CKS2 NIFK RIMKLB XPO1 ACTA2 DGKB MDFIC CELSR1 ZWINT TRMT1 DONSON PPP1R1A FAM131A TNFSF9 MMP1 NTN1 GPR180 SAMD1 PRR5L P4HB NAMPT NIPA1 TPST2 MAP4K4 INTS6 SELENOW TSPAN18 CLIC1 FARP2 PRIM2 NUP93 GLA TENM4 RTKN2 NIBAN1 FZD7 RCAN3 ETS1 FAR1 RHBDF2 MTBP MSH2 NAT10 TSR2 DPP9 BZW1 ERLIN1 ZNF724 SARS1 PSD3 STYK1 GAL LGALS3 FRMD6 SRSF1 DNMT1 RASSF7 IL20RB GCNT2 ZW10 ASF1B LRRC42 AATF OGFRL1 HRH1 SKA1 SHISAL1 UBE2V2 PEX26 NOC2L KIF23 KCNS3 CPS1 NUP188 LIMS1 RFC2 MAL2 MAK16 CD74 ABCA1 EMC1 CD47 HSPA8 BCAR3 EMD UBE2E1 VSTM1 TTPAL UCK2 PXDNL CHMP6 PSMC6 KRT81 RCC2 EPPK1 PAPSS2 TUBA4A EHD2 EPB41L2 LIMK2 ENTR1 FBXL3 MORC4 CD83 CDK6 PBK ZGRF1 SLC7A11 CITED4 BANF1 LRRFIP2 PAQR4 RPA3 FBXW7 KPNA2 EI24 B4GALNT1 ITGB1BP1 RUNX2 MED20 MRPL17 TLCD3A NFKB1 SLC1A5 NRCAM NDC80 PCNP LMF2 AREG TM4SF1 POP5 TUBD1 GYS1 DRG1 MICB C1orf116 PDP1 TMEM87B EPB41L4B SERPINB6 PYCR3 RNF145 TMEM14B ABR SERINC5 SPMAP2 ANKRD54 DUT CXCL8 GRB10 RIN2 BRIP1 WDR3 MRPL16 NQO1 SAAL1 TUBGCP6 KLF12 KIF11 CENPU PAQR8 APOL6 CDK5RAP2 TRIM16 KLHL25 RIPK2 THSD1 SPOCD1 IFITM3 KCNK3 TUBA1C SEC24D GCLM POLR3D CENPH ANKLE2 SNX9 DDIAS GCDH COCH NFATC2IP KCTD5 CTSB PPP1R2 POP1 XPOT SGPP2 NSUN2 CDC42EP4 ARSA RFC1 CNOT12 SORT1 CKAP2L SNAI2 SH2D4A MAGOH PLXNB2 PHC2 BMS1 FPGS ATRIP TUBB6 RAB5A PRSS23 KCTD9 ZMIZ1 SH3BGRL3 RIMS2 CEP55 CLDN16 NUP155 STK38L PLCB3 ARHGAP22 FOXM1 FOXP4 DOLPP1 CDK14 PNO1 KIAA0930 PSMD6 POGLUT3 NCAPG SLX9 ELOA SGK1 EFTUD2 ODC1 HDGFL3 RGS4 SRRD ZWILCH TMEM45A C18orf54 LRRC8B SRPK1 COL8A1 CHTF18 CHEK2 MAP2 TRA2B GOSR2 HMGB2 SPART SEPTIN11 ROBO1 POLA1 TSN IFNGR2 RECQL4 DERL2 PTX3 NIP7 PPCS FAM111B MCM4 CASP2 TEDC2 HRAS PITPNM2 GALE RAP1GDS1 VPS26C HSP90AA1 FIBCD1 GTSE1 MTHFD2 NOL7 CHD7 WWTR1 MLKL PKIG UTP11 SFI1 VMA21 POLE2 KIFC1 LDOC1 CEBPG SERP1 CNTN1 TLL2 ETS2 INCENP CRMP1 FOSL1 PODXL CHST3 CD59 PRNP KARS1 HAUS8 LDAH KHDRBS3 CAVIN1 INHBA DPM1 NABP2 ATG16L2 SEMA3C HELLS SMURF1 KRT16 ITPRIPL2 CRELD2 TANGO2 FGB KITLG CEP192 NADK2 EMG1 TSPAN2 PIM3 EIF1AD SLC8A1 RRP1B F3 ABCA13 PCNA ERI1 ARID3B HYAL3 TRAIP PLRG1 NUP85 OTUD4 CCNYL1 CCND3 DDX18 CIB1 VKORC1L1 KCND3 CADM1 EXOSC2 PRDX2 CCNA1 VPS29 AFAP1 PHLDA2 SIRAL2 SS18 IRF2BP2 SPCS3 ZNF85 CYTH1 NOLC1 TJP1 AP1S2 DPYSL3 RIOK1 CPSF7 RBSN ARHGEF39 TBX3 ZMAT2 XPO7 CDC20 GOLGA8G ANAPC7 CEBPB VAPA HEY1 HSPD1 FANCI BMERB1 SAMM50 EIF2AK4 CDC42SE1 STX16 FANCG MCAM BCL2L15 MIEF1 TRMU NDUFAF8 SNX10 CALU HROB TPM2 CACUL1 BARD1 RNF4 ZNF799 RCC1 CTPS1 UBE2N ARHGAP10 LDHA TMA16 ECI2 PRPF4 RHEB MAPK12 FSD1L DDX11 FUT4 CNOT11 RHBDD3 RECQL SOCS2 VTA1 JDP2 NUFIP2 SIPA1 CENPE CD70 TENM3 FBXO32 PLP2 NSD2 C5orf34 ENOPH1 CHST11 HNRNPA3 KLF2 NUP35 HMGA2 MAP3K20 THSD7A CDC25C NFKBID NUP88 PDCD11 SANBR SSRP1 FRMD5 TRAF1 SLC25A17 RNGTT PARVB DDX20 PRKD3 PPP1R13L ABLIM3 PLEKHH3 NEFL ENPP1 MED8 PFN2 OSTC GPR176 YME1L1 PRKCD SHISA2 PDGFB MAPKAP1 PRR11 PHF5A ASPHD2 BMAL2 ELAVL2 CORO2B LSM5 MCM5 HPS5 TCF19 SMCHD1 CD274 RASA3 TMEM69 KIAA1549L DIPK2A ATAD2 PSRC1 LOC102724200 POLR2D TYMS CDH4 CDCA2 SHISA9 CGN NOP58 MCM7 PTMA WRN FABP5 LSM1 SUPT16H GPSM3 BAG3 DEPDC1 MAPK1 ORC5 BASP1 STOML2 EIF1AX VEZT POLE IRF1 DSG2 PSMD5 CERK MICALL1 CRK CD44 PRX NUP62 SDF2L1 GPX1 IFT25 DUS1L CDCA7 WDR5 DBF4B NUDC TNFAIP1 BAIAP2 NTRK3 CHST2 NCBP3 EIF2S1 NEDD4 PPP1R18 KLHL5 ISG15 ZBTB2 CREB3 VDR LAMB3 SNU13 USP37 TTLL12 KIF1C CCNQ TMEM131L MELTF CAMK4 MED27 DCLRE1B BCAS2 CBX3 RHOG ELF4 CDC50A CARS1 KLF13 JOSD1 TUBB MELK APOBEC3B SUMO3 ACTB ATP6V1E1 UHRF1 PSMG1 OTUB2 LTBP2 RRBP1 CBS YARS1 EPB41L3 RTN4R OXCT1 SF3B2 LGALS1 NEIL3 PSMD1 USP12 CCDC85C MYBBP1A ITGAV HPF1 C1orf52 LMNB1 CDK2 VTI1B DNTTIP2 RNF11 XPNPEP3 NOP56 FBXW2 SELENOM SEC61G USP39 HSP90AB1 TNFAIP8 TMEM39B CXCL3 PIP4K2A EXOSC9 POLD3 SOWAHC HMGB3 BCORL1 COLGALT1 TFDP1 TMEM163 GEMIN2 PRKAR1A DEK LCP1 KIF22 COPS3 MTHFD1L PKIB EIF4E PRPF38A PARP2 FOXP1 NETO2 TMEM11 CLDN12 ZNF616 ZNF431 PDGFRB COPRS RPA2 CLSPN ADAMTS2 TFPI2 JAZF1 SRSF2 SLCO2B1 CENPA PFDN1 PITPNB PABIR2 ARRB1 ETF1 ANO10 PFN1 CAPNS1 NSUN5 TOPBP1 NRBF2 ZNF714 VCAM1 ANAPC10 MMD OTULINL TNIP1 GLIPR2 MT2A GAR1 RGS20 NEDD1 RGS2 ARHGEF2 DOCK10 RBM42 EHBP1L1 ACD SLBP HMGB1 GJB2 ROR1 GINS2 PLOD1 PMEPA1 VANGL1 BHLHE41 CEP20 FSCN1 CALB2 VBP1 HPS4 UNKL RIC8A PPM1K SVIP RRAD SIRPA PDLIM1 ZCCHC17 QPRT MRPL9 IL7R S100A16 CNOT9 NFE2L1 MARK1 MRPL3 MAP3K5 NUP205 PLAU BATF3 SCG5 IAH1 JAG1 CDC123 STC1 RPL7L1 COL12A1 PCDH7 AIFM2 PRPSAP1 STARD13 SFR1 RRP7A TOX ARL4A MN1 GPAM EXOSC8 PSMA5 FKBP14 ECT2 ARHGEF1 FAM171A1 PES1 MYO1B COL7A1 TRIM47 MSANTD7 PITHD1 NRAS NUDT21 RAD51AP1 PRKAG1 RARS2 NOL9 CTNNAL1 SLC39A4 DLGAP4 SERBP1 E2F2 DSN1 GADD45A NCBP2AS2 KIAA1143 FLG LOC102724428 FBXO7 CCM2 PSME2 GNG11 CSGALNACT1 LPCAT2 CDC45 HMGCR TNF CST2 NUP37 CMTM3 BST2 ERAP1 TMEM92 MCMBP KLF4 SLC16A9 ADAMTS6 ADAM19 WNT7A RPL22L1 NLRP1 HSPH1 SLC25A22 HNRNPUL2 TGFBR2 STMN1 SH2B3 TFE3 VASP HAUS2 MAPK1IP1L POLR3H RPS19BP1 ITGB2 MEAK7 NCAPH2 C3 TBC1D22A ZCCHC7 VEGFA SIRT1 TK1 GSN RBL1 RRS1 CD163L1 RRP9 MAMLD1 PER3 E2F7 SLC20A1 CCNE1 SERPINH1 RMI1 HDAC1 SMOX

Column: 12885_2023_11165_MOESM3_ESM.xlsx-Supplementary_table_2_ANXA_8_sh-Unnamed_12
Caption: 769-P transfected with shANXA8 compared with shCtrl. Among them, 1955 genes were downregulated and 16**2**  Supplementary Material 3
Genes (1844): UBASH3B NCEH1 TUBA1B ANAPC5 MAL2 PRMT6 ECI2 USP38 CSGALNACT1 SIRPA CTPS1 FANCE BIRC3 SANBR MYO10 NAV3 NDUFAF3 IGFL1 GLIPR2 POC1A LIMD2 SULT1B1 ARPC2 TUBB2A PAQR4 HLA-B TMEM92 ARHGEF37 ERLIN1 VMA21 SKA1 GPR176 HYAL3 SPAG5 KRT18 PHF23 SCG5 FSD1L NTM KLHL25 RASSF3 DBR1 NOC2L GPR87 PNMA2 CCDC85C NTNG1 SERINC5 NUDCD1 TRAF1 DDIAS TRIM8 IGFBP3 DPM1 RAD51C HMGN2 KIF1C GINS1 CSF1 RRBP1 SLX9 RBL1 NUSAP1 INCENP BRK1 NADK2 UFM1 UTP6 AKR1B1 SRSF7 TMEM45A TUBGCP6 DCAF15 GPSM3 FEN1 CD74 SERPINE1 GNG12 ELP5 ATXN10 NAB2 NOMO2 SLC25A22 TSEN15 PTMA POLE3 PLCXD1 SORT1 KLF2 AVEN EMD DCLRE1A NAT10 NCAPG GSN KCTD5 CDC7 ADD2 WDR53 TARS1 FAM131A NIBAN1 PBK WTAP RTKN2 CHEK2 UTP11 HIKESHI ZNF598 ACTBL2 LIMK2 GJB2 PSMG1 TMEM123 PHF5A PGM3 CRK ELL2 HES4 MREG PER3 YAP1 PPP2R2C CGAS HSPA14 RPF2 RPL22L1 MAPK1 WDR3 OTUD4 ORC1 GPX8 TENM4 FAM167B PMAIP1 NTN1 AIFM2 FRMD6 JPT1 ABRACL AURKB RAD18 FOXM1 HSPB8 ADAMTS6 KATNBL1 UBE2Z ZCCHC17 CCT6A IRF2BP2 FHL3 PLPP4 BIRC5 ITGB2 SAE1 MAP3K20 ASIC2 GYS1 MEAK7 PRKD3 ELK3 MICALL1 TTC27 RRP9 PLK4 NR2C2AP DESI1 YWHAZ DCUN1D5 SLC39A4 KIF23 ADRM1 CHORDC1 ARL8B FBXL3 PPP2R1B FANCD2 EPPK1 CCNA2 SOCS2 RUNX2 CORO1B TOE1 TRIM6 HMGCR CSE1L SEMA3F EXOSC8 ROR1 SH2B3 DYNLT3 DBF4B GLIPR1 ANXA7 PMEPA1 ATP8A2 CGB8 DCAF13 MYL9 CRKL ANAPC10 BTAF1 VANGL1 SEC23A ERRFI1 OSBPL10 TCF7 MRPL18 CST2 CCND3 ERAP1 FABP5 APOL3 RCC1 DHRS9 LIPG H2AZ1 AREG ABCA1 B3GNT2 PTRH2 STIL RAB5A BAMBI FKBP4 NSUN2 BUB1 RHEB MBD2 ATAD3A QNG1 TUBA4A VEZT PCNP TRAIP CENPB PRPF4 NUP35 CPEB1 CCL2 GAR1 STC1 CIB1 S100A10 YWHAQ ORC3 LRRC59 CENPW DLGAP4 GTPBP4 TMCC3 CWF19L1 ATP6V1B2 APBB2 ZNF420 ANLN GLI2 SOX9 ILKAP HAUS5 KARS1 CDK5RAP2 TEDC2 IL6 NOLC1 TRAF2 CDK2 XPNPEP3 CBS ERH SUPT16H NFKBIE GNPDA2 ACD C5orf34 BCR STOML2 MAFG SOCS5 ST3GAL2 VCAM1 FHOD1 DNAJC10 CARS1 COLGALT1 STMN3 QPRT TNFAIP8 MMP2 DSG2 NEFL FAM177A1 ELAVL2 DNTTIP2 NAV1 COBLL1 BAIAP2 RHOG KIFC1 TMPO MCAM MAP7D1 HMGB1 NUDT4 SLC16A9 CD47 PHF19 C4orf46 KCNS3 NSUN5 BMF NXT1 KPNB1 NBPF14 UBE2E3 IRAK2 C3orf52 ACOT7 FTSJ3 F3 VAPB JDP2 E2F7 CNOT12 ISG15 PRIMPOL SHISA9 GTF2H1 MTFR2 SIRAL2 LAS1L NAMPT ZMYND19 NUDC PHLDA2 COL8A1 VTI1B RAD23B USP14 GCLM ACTB PALLD MYO19 SH3RF2 GNG11 LSM2 SMURF2 RIN2 AFAP1 BLOC1S2 HNRNPA3 CHST2 WBP11 HOMER2 TBC1D2 CAVIN2 ATAD2 COL6A2 SIGLEC15 MCM7 MIS18A PDLIM1 C18orf54 PXDN FOXO1 MLH1 FN1 ASPHD2 ARHGEF2 SRRM1 CGB7 AP1S2 SERPINH1 FBXO5 EML2 SLC50A1 PDCD5 CEP192 EIF4A2 WDR5 ENOPH1 RFC4 COL17A1 HPS5 SCML1 NTMT1 ULK4 TNFRSF9 ARHGAP11A CDC25C CAP1 NEMP1 DEDD2 PSD3 KIF4A EWSR1 UBE2N CTNNB1 KXD1 SEC61G UBP1 BICDL1 P4HA2 SMPD4 EIF1AD ZNF616 LIMA1 SLC25A37 FAM111B TLL2 PKIG ZNF367 PSMB1 SPHK1 KCTD9 RBX1 COL5A1 SAMM50 IL15RA RBM42 MCM4 GTF2E1 DSTN DUS1L KCNK3 MSH6 SH2D3A DAW1 GCDH RRM1 PRKAG1 PKIB ZNF431 CAMK1D ARHGAP22 MED4 ISY1 LAMTOR3 FRMD5 PPP6R2 SPRYD7 CPSF7 PRKCD TRAF3 UBE2L3 GCNT2 ELF4 SAMD1 PRICKLE3 HSPB1 NBPF10 MED1 TPST2 SAAL1 NOP58 FARP2 ZMAT2 JMJD6 POLR1E SMCHD1 MED27 DSCC1 SFR1 NUP62 ST3GAL1 USP31 GNPNAT1 FAF1 NUP37 TRMT2A SQOR EFNA1 SIRT7 ME3 PES1 MSANTD3 SYK MAPK11 METTL16 VEGFC SPARC BCAT1 BHLHE41 SMURF1 PAICS EOGT SHCBP1 TMEM248 SERPINI1 BMAL2 UBE2E1 FTSJ1 SH3GL1 ACTR3 BTN2A2 KCNQ4 C22orf39 PNP HSPA8 CHST3 PRR13 CLSPN H2AX ZMIZ2 POLR3D CKS2 MPHOSPH6 ANXA2 DUSP10 ABTB3 PSMC6 ARMC1 KNTC1 NRBF2 SNAP29 GOLM1 CKAP2L STAT1 ELF2 UCN2 ROBO1 CDH4 MB21D2 PPP1R14C CXCL8 BCAS2 HMGA2 GALNT14 TRUB1 TALDO1 DPYD EFNA5 AGTPBP1 RALA PDGFB MSRB3 EIF2AK4 AK4 TSPAN18 NHSL2 PSME3 RGS20 SASS6 RANBP6 NFKB2 BASP1 NCBP1 XPOT PLAUR KRT7 ANGPT1 FAM110B BLM UGDH TRIM16 ERCC6L SNX9 ATP6V1E1 IFI27 KIF11 ABCE1 GEMIN2 VPS25 RFTN1 CAV2 CHRAC1 UBTF RRS1 CCM2 ZWILCH ODC1 KIF15 TTLL12 SMARCA5 TMA16 MCM6 TSPAN2 DOCK9 CCT5 TGFBR2 CADM1 TSPAN13 RAB3B ECT2 NUDT21 CBFB PSMC3IP GMNN PSMA5 FOSL1 LCP1 NFATC2IP RPS6KA4 MPST SRRD NCALD ATRIP PANX2 FUT8 ZDHHC12 GLI3 MRPL3 NUP88 BTBD6 UBE2J1 USP1 CEP20 BAG2 GPC6 ELOA TPX2 TCTA SLC8A1 ARPC5L SOWAHC CDCA2 CHAF1B WARS1 ACP5 HSPA1A ETS1 DEPP1 EIF3I NRG1 RBSN ATXN1 HECTD2 MMP1 CENPE ETF1 FUT4 LHFPL6 WDR1 RELT DPP9 GRPEL2 EDIL3 NAE1 CCNYL1 SPC25 MSH2 SND1 ZC3H15 WSCD1 GOLGA8F PLEKHG4B SVIL PSMD2 EPHB1 BUB1B BID MGME1 C2CD4A JUP VKORC1L1 POLDIP3 NUP205 ANKLE2 TUBGCP3 EIF4A3 GPAM SMU1 CHTF18 NFKBID RANBP1 APOL6 CUL1 SSBP3 MARK1 TNS1 PITPNB SH3KBP1 HERC2 GINS2 EXO1 LRRFIP2 CTDSPL TOX RASA3 KCNMA1 RASSF8 SRP68 CASP3 ADO MYORG TMEM87B RBPMS2 NFU1 PSRC1 POLQ C2CD2 IARS1 STMN1 TRIM55 NCBP3 BCL7B LMNB1 NDC1 MAP3K5 NUP155 SELENOW PSMD12 MEIS3 KIF18B USPL1 MAGOH CTBP2 AAGAB ITPRIPL2 IFIT3 PRDX1 TOPBP1 NAA50 RIPK4 TRIP13 IRS1 CEBPB RNF138 CLIC4 NUP93 PXDNL SUV39H1 ZNF714 VAPA RRP7A NCAPH2 CITED4 TNFSF9 NIT2 HSPD1 MTMR12 NAA15 NFE2L3 SNAI2 CCT4 BRMS1 TPM4 CLIC1 LMF2 MSX1 PPP1R1A ZBED4 LRRC8B ZC3H12A ZYX MED8 TRAPPC3 S100A16 TXNRD1 DCLK2 CAPNS1 TUBD1 WDR62 STK38L PLEKHN1 EGR1 UFD1 EIF4EBP1 UBB SLC20A1 GRB10 HROB BST2 KRT15 PEAR1 DUT C6orf62 KIF2C PSMB2 C1orf116 LGALS1 SMTN PDP1 TJP1 GALNT18 DNAJC9 EHD4 LPCAT2 CLDN1 CSNK1A1 PNO1 SDC2 NOL10 EBNA1BP2 PEDS1 CD163L1 MFSD12 CAPRIN2 SERPINB6 CHMP6 SF3B2 CABLES1 TCF20 GOLT1B CD82 ALKBH3 MRPL9 G3BP1 SEH1L NQO1 PTGES3 WWTR1 COL6A3 TGFBI CALD1 IRF7 SLC4A7 RGS3 MTBP SNRPB2 S1PR3 TES CPAP SLC1A5 TRPC4 NCAPG2 TMEM164 AFF3 TFPI2 RELB SNRPD3 CDCA3 PEX26 PPT1 TUBB6 PCNA TUBB UBL4A UBE2D3 MYADM TROAP TBX3 NPM3 CDK4 XKR5 ZBTB2 HRH1 FGB PRIM2 POLR1F HSPG2 ARFGAP3 HLA-A RTCA XBP1 PARG COL16A1 FBXW2 TIMELESS HEY1 CYTH1 NIF3L1 GABPB1 HDAC1 PFN1 PRPF38A SMAGP CDC42EP3 PYCR1 STYK1 PSMC2 POMP CCNA1 SHMT2 TUBB4B TICRR RSU1 IL4I1 PLP2 FANCG PLK1 GINS4 TRIOBP VSIR PABIR2 PIP4K2B CXCL1 SEC13 HASPIN TMEM14B POLR3A TPD52L2 CENPI ZGRF1 MCM5 ARID3B SAR1A UNC13C TCOF1 UBE2V2 GCAT CLTA STARD13 SDF2L1 GALNT7 ACTG1 SACK1D PRX CSTF2 SRM POLR2D SHISA2 GALE RASA1 PLAT RASSF4 LRP8 GMPS PPCS WDHD1 CACUL1 DERL2 BMS1 TADA3 SF3A1 JAZF1 AIRIM SLC35C1 FLG MPDU1 PRXL2C UNKL HOMER1 RACGAP1 TMEM214 LSM8 CC2D1B C1orf52 GOLGA7B GSDME SH3BGRL3 TXNDC9 DIO3 CDCA5 ZWINT TRPA1 CENPU SRSF2 L1CAM EXOSC3 CCNQ RAB8B SPOCK1 EME1 ANO10 ASAP2 RASSF5 TLE3 RNF25 COL12A1 NETO2 PAPSS2 MYDGF GNL3 DOLPP1 PSMG2 ADCY7 TTC29 ECE1 PPARD PIK3CD ID3 RAN PITHD1 IPO5 INPP5B DCBLD1 L3MBTL2 BAG3 IL7R EMC1 RHNO1 VSTM1 CHAC2 ABLIM3 SSBP1 VTA1 ZCCHC7 KIAA0930 SELENOM UBE3C TNFAIP3 OTULIN CAV1 HAUS2 CDC123 OXCT1 TFIP11 FOXP4 CADPS2 RIMS2 TP53I3 STAT6 KIAA1143 E2F4 VMP1 NIP7 DDX24 VGF DOP1B TAPBP NOC4L TGM5 TMEM131L OPTN CCNF LTBP2 MAP3K3 CORO2B TANGO2 MAPKAPK3 XPO7 SERPINB8 HPS4 MOCOS SEL1L3 GYG1 ARL4C CXCL2 EZH2 HNRNPUL2 PPID CMSS1 GPR180 ME2 H3-3B GLA VRK1 CCDC117 MTHFD2 RRAS2 HHIP MMS22L RHOA POP4 GOSR2 TSN BCL2L13 MAPKAP1 TNFAIP1 SSR3 ZNF469 RMI2 CENPN CASP2 FOXP1 LTB EDN1 TONSL SS18 EMG1 BRIP1 TNS2 VPS26C SIRT1 PSMD6 AP1B1 CNTN1 HAUS8 PFDN2 KPNA2 FMNL3 POLE INTS6 SDC1 CHD7 RNF145 PAK3 NEDD4 THAP7 ZNF121 MICAL2 VPS29 KHDRBS3 ENTR1 SNX10 TACC1 IL32 MASTL UTP18 SPMAP2 ARSA COL1A1 DCLK1 POGLUT3 ARF4 SNRPG VDR SPCS3 PLXNB2 FBXO7 MMD STAC USP39 CDC20 ICAM1 CENPM BCAR3 ITPRIP INAFM2 YME1L1 MAPK12 CHAF1A PSMD11 CDCA7 SRSF1 BRCA2 PODXL BCORL1 DNMBP B4GALT1 TPM2 PTTG1IP SACS ANXA3 PPP1R18 TRMU PPP4R1 CMTM3 HDGFL3 TMEM39B PITRM1 PLOD1 MIEF1 LSM1 SGMS2 KNSTRN WDR76 ABCA13 ESCO2 IL20RB ITGAV PARVA RPL7L1 CHPF2 PPM1K CEBPG RPL26L1 PCMT1 AURKA TIFA GNL2 NASP NOM1 SFI1 MTHFD1L CTNNBIP1 MND1 EIF2S2 RFC5 EXOSC2 NEDD1 JPT2 E2F2 NRAS FPGS PRR11 KIF24 HAUS1 NUP188 MSL2 CENPA CLDN12 CD83 CRTAC1 SAP130 BANF1 CCNB1 MORF4L2 MFSD2A STIP1 TST NFE2L1 UHRF1 KLF4 RFK CENPK KCMF1 EFHD2 NLRP1 ADAMTSL3 DSN1 CHAC1 KATNAL1 EHD2 PLRG1 EPB41L3 RPA3 TAGLN2 TBC1D22A PSMG3 SNRPD1 SH3BP2 ZMIZ1 TMEM14C RIN1 KLHL5 TRAPPC10 LRRC42 ZNF703 DOCK10 ARHGAP1 WRN JUNB FBXW7 ARHGEF1 SLC25A17 BUB3 COPS3 KLF13 SFN FGGY MCMBP ZNF724 NUP50 GINS3 ZNF675 ORC6 DSE ACOT9 TIMM8B HELLS SRGAP1 MAT2B POLR3F TOP2A CBLB ARL4A HAT1 CTSB MRPL17 TRMT1 POLD3 ABTB2 SVIP OSTC LDHA GBF1 SEC24D TRIM65 FN3KRP ARHGAP31 CSMD3 MAK16 MEGF9 ALYREF CTSS NOTCH2 PLCB3 FANCA POP5 TK1 RRAD HSPA6 TMEM163 SERTAD4 DCBLD2 NRP2 SERPINB7 NTAQ1 CDC50A UQCC1 BZW2 PRKAR1A RPA2 IL6ST SRPK1 PTX3 OASL CD59 STYXL1 CDC42SE1 JAG1 DR1 PRKAR1B RPS19BP1 PITPNM2 HK2 NMI PSMC5 PPP1R13L SRPX DNMT1 LRRN4 PAQR8 HMGB2 PADI1 GADD45A TGOLN2 NEK7 P3H2 CDCA8 COL6A1 PSMD13 DNAJB1 CLDN16 PSME2 RGS5 NDEL1 DUSP1 RTN4R EI24 TNIP1 CDC45 TLE4 CACYBP POLDIP2 XRCC6 AHSA1 NUCLEOLIN MAT2A ATP2C1 DGKB SEMA3C RGS2 PLEKHH3 MELTF ANKRD54 KIF22 THSD1 MLKL GPATCH4 IFITM3 WNT5B DAXX CHEK1 IAH1 SH2D4A POLE2 PPAT RPRD1B ATRNL1 IKBKE LAMC2 TRAM2 NCBP2AS2 TRABD NFKB1 CCNE1 DYSF SERBP1 UCK2 PELO ITGB1 LDAH RPA1 TACC3 RHBDF2 CDK6 COL7A1 SERPINA1 NOP56 CD70 RRP36 CARNMT1 COPRS RPS6KA1 CERK PSMC3 ACTA2 PRPSAP1 PA2G4 MAGOHB SPART C3 RANGAP1 TCP1 DDX6 FZD7 IFT25 IFRD1 CSF2 ZNF85 POLA2 ATP10A CD274 IER2 FSCN1 PLGRKT DUSP7 NDC80 SF3B4 CDC25B ETS2 CMTM7 MAD2L1 HGS CNN2 FBLN1 XPO1 NUF2 HRAS C11orf24 APOBEC3B FAM110A RFC1 CPOX PARVB DTYMK NIPA1 TCF19 FUOM CALR IRF2BPL SF3A3 ERI1 MDFIC OTUB2 TOMM22 TNF MET SUMO3 RFWD3 LTBP4 COPG1 NIFK SGK1 EPB41L4B DSP HSP90AA1 DDX60L NUP85 ETV6 HJURP ATF4 ORAI1 PDCD11 PROSER2 FAM114A1 NFKBIA RBM14 METTL21A SHANK3 WDR43 FAR1 PSMD5 SPOCD1 ADAM19 MALSU1 KDELR3 SHISAL1 TGM2 JHY MRPL16 AATF PIM3 FKBP14 LOXL2 VASP GAL HSPA1B RHOBTB3 XRCC2 TTPAL LHFPL2 PRNP BRCA1 SSRP1 FIGNL1 DIPK2A CZIB SLC35G2 NALF1 G6PD RCAN3 CXCL3 PAG1 CPNE2 AMIGO2 OTULINL RTL1 IRF1 LRRC8C TM4SF1 BMERB1 CDC6 HBEGF THSD7A SBDS PFDN1 MBOAT2 ABR DDX11 TNFRSF11A YWHAH MORC4 GEN1 YKT6 LDOC1 PIK3R1 POLR3H RECQL4 SIPA1 PARP2 FIBCD1 HMGB3 SCN9A TRA2B GOLGA8G PIGK MCM10 LAMC1 MT2A DDX18 STX16 CSRP1 GTF3C6 RFLNB ACO1 MELK HSPH1 RTL6 CAPG GSTO1 CALU EHBP1L1 KDELR2 NAPG LTBR RBFOX2 PPP3CA LSM3 NCAPH CCL11 STARD8 KIAA0040 CCT2 RNGTT PYCR3 NEIL3 PLOD3 CREB3 TFRC ANO9 UAP1 ORC5 SLC7A11 LAMB3 BCAP29 PIGW ANPEP SLC39A13 FBXL14 PSMD8 PAXX SGPP2 REEP3 RAP1GDS1 TXLNA SERP1 CAMK4 COCH ASCC2 HS3ST3A1 PRR5L RFC3 VBP1 CCDC88A TCF4 SCLT1 SLBP KITLG CDCP1 RECQL DONSON TFE3 CEP72 USP12 RIMKLB ZNF799 MN1 CCT7 NEU3 CCNJL RIOK1 DLGAP5 EVI5 UBC HPGD SMIM14 MCTP2 SLC6A17 UBE2C PBDC1 MYBL2 DEPDC1 TPM3 NDUFAF8 E2F1 DDX20 ISM1 JOSD1 CDV3 CISD3 CD44 LYPD1 CELSR1 SLFN5 DPYSL3 SNU13 NTRK3 JCAD ESYT2 TIMCC TAGLN BCL10 FAM171A1 AUNIP MAP2 TFDP1 WLS PPRC1 CDT1 MRPL40 PTP4A2 ITGA5 CNOT9 RFC2 LSG1 NOSTRIN MLPH PSAT1 EIF4E USP37 KRT81 CDC42EP4 BCL2L15 CAVIN1 THBS1 SPINDOC PPM1G CEP55 CENPH PHC2 CENPO PLAU CLEC4E TUBA1C PFN2 NSD2 KIAA1549L ABCF2 FOXC2 EPB41L2 FANCI ATG16L2 FBXO45 PDGFRB B4GALNT1 RARS2 TYMS KRT16 SLCO4A1 LGALS3 MAPK1IP1L DNAJB2 KLF12 ANKRD27 REXO5 TENM3 GJC1 CDK14 RASSF7 LYAR MRPL20 NRCAM EFTUD2 RUNX1 MICB RP1 EXOSC9 HSP90AB1 PHOSPHO1 RNF4 ANKRD28 ARHGEF39 RAD54L SLCO2A1 LSM5 JARID2 CTNNAL1 WNT7A ARHGAP10 BARD1 NIPA2 CDK1 BAIAP2L1 SKA3 STX11 MCM2 CNOT11 P2RY6 DCLRE1B STRA6 PCDH7 ARRB1 PISD RAD1 EIF4ENIF1 SNRPC AFAP1L1 DEK FGF1 RRP1B RCC2 GPX1 CRMP1 NABP2 SEC22C SLC29A1 DTL RAD51AP1 EIF3D SLC71A2 PLEC AP1S3 XDH MED20 ZNF347 TLCD3A FADS3 CRELD2 TMEM11 MAP3K8 AZIN1 ZW10 OGFRL1 POP1 SLCO2B1 CPS1 ANAPC7 VEGFA RHOU SNX3 MOB3C MAP4K4 SYNJ2 GLG1 FBN2 FARSA KCND3 PIP4K2A SMOX POLA1 LPAR1 ZC3H12C CALB2 DRG1 SNRNP40 ADAMTS2 ITPR2 NDUFAB1 TSR2 RHBDD3 CBX3 ARPC1B PRPS1 VAMP3 MYEOV MRPL15 DNAJA1 IFNGR2 AFAP1L2 RMI1 HPF1 KCTD10 MRTO4 CWC25 YWHAG EREG SRPRA SPAG16 P4HB UBE2S SEMA7A CHCHD7 INHBA ZBED2 MCM3 GNAI2 NOL9 BZW1 FXYD5 EIF2S1 RIC8A NUP58 PRSS23 FBXO32 YARS1 TRIM22 PAK1IP1 TMEM69 HIC1 BATF3 ARMC10 NOL7 THRB EIF1AX ENPP1 MRPL33 AKR1B10 ASB2 NUFIP2 ARHGDIB TRIM47 GTSE1 LIMS1 EPHB2 SIX4 ANP32B PPP1R2 ITGB1BP1 PRDX2 HPRT1 MMP16 MYO1B MAMLD1 TXN2 MYBBP1A TNPO3 CCNE2 COL4A1 DHFR FKBP5 ABHD5 CGN RIPK2 ITGA1 MRC2 HMOX1 SEMA6B RGS4 CHST11 RNF11 SPC24 PIAS3 MCM8 CELF2 ASF1B PYCARD PSMD1 RRM2 KLF6 TIMM10
